Paper: PMC12361609
Source: Rummagene, which extracts columns of genes from supplementary tables. Genes are given as human symbols even where the study used another organism, and not in the table's order.

Column: main.nxml-Table_1-Mutation
Genes (7): GALC, PLP1, ASPA, ARSA, HEXA, GFAP, ABCD1
